Paper: PMC11420029
Gene lists read by software from the paper's tables and supplementary files (Rummagene). Names were converted to human gene symbols, whatever the organism studied; row order is not kept.

Column: Table1.docx-4-Name
Genes (352): A1CF, ABAT, ABCC2, ABCC9, ABI3BP, ACADSB, ACMSD, ACSM2A, ACSM2B, ACSM5, ACY1, ACY3, ADAMTS1, ADAMTS5, ADH1B, ADH6, AEBP1, AFM, AGAP6, AGMAT, AGXT2, AK4, AKR7A3, ALB, ALDH2, ALDH4A1, ALDH6A1, ALDOB, ALPL, ANGPT2, ANGPTL3, ANKRD36, ANKRD36B, ANKS4B, ANXA1, ANXA9, APLN, APOC1, APOH, APOM, AQP9, ARHGAP19, ASPA, ASPN, ATP13A3, ATP6V1G3, BCL6B, BHMT, BHMT2, BLVRB, BTG2, C1QC, C3, C7, CA2, CALB1, CCL11, CCL18, CCL19, CCL2, CCL21, CCND2, CD248, CDH10, CDH11, CDH6, CETP, CFH, CHI3L1, CKB, CLDN1, CLDN8, CLEC4E, CLTRN, CMBL, COL14A1, COL15A1, COL1A2, COL3A1, COL6A3, COL8A1, COLEC12, CPA3, CPXM1, CR1, CRYAA, CRYL1, CTH, CTSC, CTSV, CTXN3, CUBN, CXCR1, CXCR2, CYB5A, CYP27B1, CYP2B6, CYP4A11, CYP4A22, DAO, DAPL1, DCXR, DDC, DEFA1B, DEFB1, DOCK9, DPEP1, DPP6, DPYS, DUSP1, ECH1, ECHS1, ECM1, EDNRB, EGF, EGR1, EHD3, EHHADH, EMP1, ENAH, EPHX2, ERRFI1, ESM1, ETFB, F2RL2, FABP1, FABP3, FAM151A, FAM180A, FBLN5, FBN1, FBP1, FCGR3B, FMN2, FMO1, FMO3, FN1, FOS, FOXQ1, FPR1, FPR2, FPR3, FUT6, FXYD1, G0S2, G6PC1, GBA3, GDF15, GIPC2, GLYAT, GLYATL1, GMNC, GOLGA8A, GOLGA8B, GPR18, GPR34, GSTA1, GSTA2, GSTA3, GSTA5, GUCY1A1, H1-4, H2AC19, H2BC21, H2BC5, HAO2, HBA1, HBA2, HBB, HES1, HGD, HNRNPU, HPD, HPGD, HSD11B2, HSD17B14, HSD17B2, HSPA1A, HSPA1B, IGF1, IGFBP6, INHBA, ITGA11, ITGB6, JCHAIN, JUN, JUNB, KCNJ15, KHK, KIAA1191, KLK1, KNG1, KRT19, L3MBTL3, LOX, LPL, LRP2BP, LRRC2, LTBP1, LUM, LYVE1, MAOA, MARCKS, MED11, MFAP4, MIOX, MMP2, MMP7, MNDA, MORN2, MOXD1, MRLN, MRO, MS4A6A, MT1G, MT1H, NAIP, NAP1L2, NAPSA, NAT8, NELL1, NFIL3, NID2, NPHS1, NPIPA3, NPIPA5, NPIPB11, NPIPB3, NPIPB5, NPL, NR4A1, NR4A2, NT5E, OLFML2B, PAH, PAIP2B, PBLD, PCBD1, PCDH18, PCDHGA10, PCK1, PCOLCE2, PDE1A, PDK4, PDZK1IP1, PEPD, PER3, PI3, PIPOX, PLCG2, PLG, PLGLB2, PLK2, PLN, PLVAP, PMP22, POSTN, PPBP, PPP1R3C, PRELP, PRKAR2B, PRODH2, PROM1, PSAT1, PTGDS, PTGS2, PTH1R, PTN, PVALB, RASD1, RASSF9, RBP5, RGS2, RGS4, RHCG, RIDA, RNF152, RNF212B, S100A12, S100A8, S100A9, SAMHD1, SAT2, SELL, SERPINF1, SFRP2, SLC12A2, SLC12A3, SLC13A3, SLC17A1, SLC22A6, SLC22A8, SLC27A2, SLC2A2, SLC34A1, SLC36A2, SLC47A1, SLC4A4, SLC5A12, SLC6A13, SLC6A19, SLC6A6, SLC7A7, SLC7A8, SLC7A9, SLIT3, SMCO3, SMIM24, SMN1, SORD, SPDYE1, SPDYE2, SPDYE3, SPDYE5, SPDYE6, SPDYE8, SST, SVEP1, SYT11, SYTL2, TAS2R30, TCF21, TGFB2, TGFBI, THBS2, TM4SF5, TMEM150C, TMEM174, TMEM207, TMEM52B, TMT1B, TNC, TNFRSF12A, TNNI1, TPM1, TPPP3, TREM1, TYRO3, UGT2B7, UMOD, USH1C, USP2, VASN, VCAM1, VCAN, VEGFC, VNN2, VSIG4, WDR49, WDR72, XPNPEP2, ZFP36

Column: Table1.docx-5-Name
Genes (53): ALB, ANGPTL3, APLN, APOH, APOM, AQP9, C3, CCL11, CCL18, CCL19, CCL2, CCL21, CETP, COLEC12, CXCR1, CXCR2, DEFA1B, DEFB1, EDNRB, EGF, ESM1, FABP3, FCGR3B, FOS, FPR1, FPR2, GDF15, HSPA1A, HSPA1B, IGF1, INHBA, JUN, KNG1, LTBP1, NR4A1, NR4A2, PI3, PLCG2, PPBP, PTGDS, PTGS2, PTH1R, PTN, RBP5, S100A12, S100A8, S100A9, SST, TGFB2, TNC, TNFRSF12A, VCAM1, VEGFC
